Source: Rummagene, which extracts columns of genes from supplementary tables. Genes are given as human symbols even where the study used another organism, and not in the table's order.

Genes (15): ERBB2, OGA, EHMT1, IL15, HSF1, TP53, ESRRG, SYVN1, CST5, CCND1, MRTFA, MYC, CLDN7, HIF1A, IKZF1
Column: JCMM-26-3716-s001.docx-1-Upstream_Regulator
Caption: purchased from the National RNAi Core Facility (Taipei, Taiwan; target sequences are provided in **Table S3**)  Appendix S1 Supporting Information  Click here for additional data file

Paper: PMC9258705
